Paper: PMC8228281
Source: Rummagene, which extracts columns of genes from supplementary tables. Genes are given as human symbols even where the study used another organism, and not in the table's order.

Column: insects-12-00519.nxml--Human_Gname
Caption: Paired box (PAX), or forkhead family, was confined to the SG (Figure 10B and **Table 2**)  List of transcription factors expressed in the silk gland (more detailed data was in Table S9). human_gname and fly_gname indicate functional annotations against human and fly genomes, respectively, shown in Data S3SOX14SOX21SPDEFGLIS2ZFP36L1ZBTB49FOXN1ZNF606NAF1PRDM10CERS5LHX8SMARCA1PBX1ZNF891PAX2PAX3FOXB1OVOL1POU3F4LITAFFOSL1ATF3ETV6KLF10KLF18GFI1B
Genes (27): ATF3, CERS5, ETV6, FOSL1, FOXB1, FOXN1, GFI1B, GLIS2, KLF10, KLF18, LHX8, LITAF, NAF1, OVOL1, PAX2, PAX3, PBX1, POU3F4, PRDM10, SMARCA1, SOX14, SOX21, SPDEF, ZBTB49, ZFP36L1, ZNF606, ZNF891
